Source: Rummagene, which extracts columns of genes from supplementary tables. Genes are given as human symbols even where the study used another organism, and not in the table's order.

Genes (13): BAX, CD274, CIITA, CXCL10, CXCL11, CXCL9, GAPDH, ICAM1, IRF1, MT-CO2, SOCS1, STAT1, TP53
Column: phd-23129-Supplementary-Table-S1.docx-0-Gene

Paper: PMC10915271
